Gene lists read by software from the paper's tables and supplementary files (Rummagene). Names were converted to human gene symbols, whatever the organism studied; row order is not kept.

Genes (16): CD160 CD226 CD69 CRTAM KIR2DL4 KIR2DS1 KIR2DS2 KIR3DS1 KLRC2 KLRF1 KLRK1 NCR3 SLAMF6 SLAMF7 TNFRSF4 TNFSF10
Column: sj-docx-3-cll-10.1177_09636897241283289.docx-1-Receptor

Genes (11): CADM1 CD48 CLEC2B HLA-C HLA-DPB1 HLA-E HLA-F HLA-G SLAMF6 SLAMF7 TNFSF4
Column: sj-docx-3-cll-10.1177_09636897241283289.docx-1-Ligand

Paper: PMC11459526
